Source: Rummagene, which extracts columns of genes from supplementary tables. Genes are given as human symbols even where the study used another organism, and not in the table's order.

Genes (7): DNMT1, GAPDH, MMP1, MMP13, MMP3, RPS27A, TIMP3
Column: MNFR-66-0.nxml--Gene
Caption: cells using TRI‐reagent (Sigma‐Aldrich) as described in the manufacturer's protocol. mRNA was treated with **1**  Primer sequencesADAMTS‐5IL‐6IL‐8DNMT1MMP1MMP3MMP13TNFαTIMP3GAPDHRPS27A

Paper: PMC9285407
